Source: Rummagene, which extracts columns of genes from supplementary tables. Genes are given as human symbols even where the study used another organism, and not in the table's order.

Genes (39): FN1 SERPINB9 PVR INHA KRT19 FLNB BHLHE40 GFOD2 SIGLEC6 HSPG2 FBLIM1 MXI1 AFAP1 MICAL3 EBI3 SFXN3 INHBA LYN SYDE1 FSTL3 HTRA1 SYNJ2 ANXA4 AIF1L PLIN2 CRH TGFB1 RDH13 COL17A1 NDRG1 LEP SLC7A5 PROCR SH3BP5 HTRA4 PAPPA2 AOC1 ENG GFPT2
Column: FSB2-38-e70222-s001.docx-5-Leading_edge_genes_up-regulated_in_FGR

Genes (37): POSTN ARMCX3 SLC38A2 B4GALT1 RDH10 AGPAT5 USP46 EPHA3 CLDN1 WNT5A IGF1R NREP HEG1 PCDH11X STON2 OLR1 GBP3 DDX60 COL6A3 ERVMER34-1 C7 CD44 MYO1B ADCY7 GCNT4 SLC22A3 APOD SLC17A5 RAPH1 NABP1 F5 IL33 HECW2 IL33R NR1D2 SLC39A14 PARM1
Column: FSB2-38-e70222-s001.docx-5-Leading_edge_genes_down-regulated_in_FGR

Genes (755): CHRDL1 LRRC17 COL9A3 NCLN ZNF48 CIC ASPSCR1 ZDHHC8 UQCRHL MXD4 TRIM47 TSEN54 PLPPR2 NRGN NCS1 ATP6V0E2 CHRD MACROH2A2 TSPOAP1 NSMF ZBTB45 TMEM9 AHDC1 LAGE3 AXIN1 OPLAH KLHL17 AHNAK2 TRAPPC5 RTL8A FTSJ1 MT-ND6 RCAN2 GRIK5 RNF126 PLLP PRSS1 PARD6A SLC45A3 LMTK1 FASTK ATP6V0C MIB2 PXMP2 LRRN2 PLAC9 CADM4 GPS1 SIPA1L3 PACS2 C1orf159 GAS6 MELTF TRIM65 ZBTB17 NUBP2 CHLSN INPP5E SLC25A10 POMC NPTX2 WBP1 PYCR3 INTS1 PNPLA6 PODXL2 COMTD1 CAPN10 MRPL52 STK25 FAM78B TMEM161A SLC16A9 SNX21 RAB40B LRP3 MRPL55 NPEPL1 TMEM42 SGSM2 KIAA1755 HSF1 RPS19BP1 PLCD4 ANAPC2 MACROD1 NOC4L UPK3BL1 ZNF358 TNFSF12 MMP24OS ROBO3 METRN GAMT FAM20C NPHP4 DHRS11 SLC27A5 SSBP4 WIZ AGPAT2 NFKBIL1 CRTC1 REX1BD WIPF3 RABL2A PLIN1 ZNF414 FLYWCH2 SLC25A23 NDUFB7 SMPD3 TEF MARCHF2 CARD19 USP20 RYR3 MVB12A NT5C NHERF2 SLC39A4 PIN1 ABCA2 AJM1 RUVBL2 FAM162A RELN NEIL1 RPUSD3 AGRN NPTXR C1orf122 CTIF FAHD2A DUSP2 TNS2 POMGNT2 BMERB1 ATOH8 RAI1 ZNF579 TNRC6C RARRES2 CKB COQ10A NCKAP5L SMOX ZNF511 BGLAP NR1D1 SSC5D CEP131 KLHL26 TMEM143 GLB1L2 SLC66A2 NUMBL ALKBH7 ACAP3 MYRIP MOSPD3 LRRC37A2 RASD1 APRT VAMP1 NDUFS8 ZNF628 KAT2A GABBR1 MAMLD1 NDUFS7 NHP2 RNF180 AGT TPGS1 GADD45GIP1 XRCC3 CLPP PRSS53 RABAC1 GPRC5C KLHL13 ZMIZ2 TMEM134 ANKRD16 ZGLP1 TIGD5 CACTIN AGAP9 MT1X SIVA1 ANKS3 KCND3 VPS28 CTU1 AK1 SPPL2B ASMTL SMTN SCRIB PLEKHJ1 DGCR6L DNHD1 APBA3 SLC26A1 TCAP MICOS13 ALB HEPH KRT4 DUS1L QTRT1 PEX39 MZF1 TMEM160 CHST1 TSPYL2 PDZD4 LMF2 BORCS6 OLFM1 DBP SELENOO RUSC2 LRFN3 NUDT17 GALNT16 CEL NCKIPSD CPTP SRPK3 MMP17 EMC9 MLST8 SLC2A6 LRRC45 E4F1 DDT PRRT3 CCDC124 SAT2 ENDOG RAMP1 TMEM86B PPP1R35 ZNF787 ZFHX4 PLP1 ALDH1L1 SLC25A27 ADAMTS13 SNAPC2 SNED1 CAPN5 MXD3 ZNF444 KLHL41 TSSK3 TMEM223 DOHH MYPOP SLC52A2 SLC2A4RG ZFPM1 MYG1 LRWD1 IRF7 SLC27A1 BRF1 NUDT8 MASP2 CAPN15 IL34 TCF7L1 CYS1 C11orf96 PPP1R16A ZNF747 LIME1 ECI1 MED25 TBL3 PTMS NAALADL1 TBC1D3L FAAP20 IRF2BP1 MRPS12 CHL1 KRT13 SERGEF MAP1LC3A NPIPA5 THAP7 RHOT2 LHPP TMEM219 NRIP2 MYH7B FBXW9 NOP53 PRR12 POLRMT SCNN1D MEGF6 HSPB6 FBXW5 MZT2A LIAT1 ZNF771 ABHD14A CDH23 NR4A2 TSPO NPIPB11 DENND6B MIIP NDUFAF3 RPL13 SERPINA3 VPS51 C16orf95 MUSTN1 WDR18 ATAD3B DRC3 SRM LIN7B NMB MEF2B CFAP69 IDUA RFNG MB C8orf82 ZNF584 KCNN3 ADCY1 MRPL34 AGAP6 MDGA1 EPN1 C1orf35 ATP5F1D BRICD5 UBALD1 MARK4 ITGA8 CPLX1 CSTB CACNB1 PSD SMIM10L2B NPIPB12 MPZ SAC3D1 ZNF775 HCFC1R1 NELFB RNASEH2C SCAND1 DPP7 WDR24 G0S2 S100B POLR2J BBLN DMKN ZNF213 HES6 SLX9 ADAMTS17 ALDOC ZFTRAF1 DHRS4L2 KIFC2 FAM174C ZNF205 DTX1 SBF1 HMCN2 PDCD2L ADCK5 GAS2L1 CST3 DYRK1B TSR3 ACOT8 CKMT2 ARVCF MAPK8IP3 EPDR1 PORCN TDRD6 SPTBN5 BAHCC1 PRADC1 TWF2 DDX51 NOXA1 RAB40C UBE2S CRACR2B ZDHHC11B BAIAP2L2 KCNAB2 DGKQ DECR2 SPATA31H1 FLYWCH1 SMO ZC4H2 CHTF18 GSTM5 LRRC75B RBM38 PLEKHB1 MRPL38 EXD3 TMOD1 CAPN3 HSD11B1L MGMT PPARGC1A UBTD1 DCXR LRFN4 SCLY KHK PLIN4 CSNK1G2 HOMER3 NPIPA1 DACT3 DBNDD1 ACAP1 B9D1 PGAP4 TMEM175 SDHAF1 WASF3 CCDC39 NCDN MIGA2 MRPL12 RPUSD1 THBS2 BRAT1 ANTKMT TMEM38A MICALL2 PUSL1 C19orf25 DNAJC4 AZIN2 NACC2 GPI TMEM201 EMCN CACNB2 MCAT SMIM29 UCHL1 KLHL21 COL4A3 MRPS26 SLC25A42 GPAA1 ENKD1 NME3 CARNS1 MRPS24 CCDC106 PLA2G4B TRABD NMNAT3 RNF208 ARHGAP33 AGAP3 IGFBP6 PKD1 CCS RPP21 BACC1 ARMC5 ADISSP MVD LRRC20 BTBD2 ATAD3A PLIN5 PCBP4 ZNF865 HEXD KCNB1 SAP25 MZT2B MRPL41 TMEM147 STUB1 FBXO44 ITGA7 SELENOM ST6GALNAC4 HABP4 SMARCD3 ULK3 KRT5 COX5B POLD2 ZNF219 THAP8 PARP10 PCYT2 RNF122 TSNARE1 FBXL6 ISOC2 PLXNB3 PTPRS FGFRL1 CYP2E1 GUK1 MTLN SLC75A1 A1BG PPP1R37 MPG LMF1 TBX6 EXOSC4 PIDD1 ASB13 SMN2 ANXA9 CAND2 SNTA1 GLI4 GTPBP6 PPDPF SPRN CCDC107 MRPL4 PIGQ SORD ANKRD13B FAHD2B EEF2KMT POU6F1 SHC2 MYL5 PRSS2 OTUD7A PDE1B GFAP HIC1 DPM3 GFRA1 SAMD1 CEP170B C16orf86 GATD3 NOVA1 TPRN MAP1S NUDT6 SLC49A3 CROCC TMEM259 NELFA MYH7 HSF4 ACD LDOC1 FAAP100 CYP27A1 HGH1 TNK2 ZNF446 PLEKHH3 FPGS HES4 NABP2 JOSD2 FBF1 NFIX NPDC1 LRRC4B ANKRD35 ECSIT FOXP4 ALDH2 CTU2 NT5M NPIPB13 CCDC85B BOP1 NDUFAF8 TRAPPC12 SNAPC4 MT1M CFD STEAP2 TST ABLIM2 SHF CYGB COQ8B PPAN FKBP8 ZNF688 ZFYVE28 RNF166 CLUH TNFRSF6B AKR1C1 MROH7 MLXIPL SELENOH MAPK8IP1 PTRH1 DGAT1 SLC33A2 MRNIP TMEM47 BHMT2 SORCS2 IL17RC NR4A1 ANO8 C4A MYBBP1A DAGLA GOLGA8B HDHD5 MAP3K14 TMEM129 ZBTB47 NTHL1 SLC51A GPSM1 FBXO17 OGFR GNAO1 CCHCR1 FNDC4 CSDC2 NECAB3 AURKAIP1 SURF2 SNRNP25 MPV17L NCAM1 FBXL15 DNLZ RNF187 MED16 CISD3 ANKRD29 ABHD17A MAP3K10 LRRC14 ST6GALNAC6 RHPN1 NRBP2 TSC22D4 SLCO3A1 PEMT PELI3 SPSB3 TTLL12 SPATA20 GGT5 YDJC SHISA4 CFAP410 TRMT61A DNPH1 AKR1C2 AP5Z1 ZNHIT2 NAP1L2 NCOR2 PAOX VEGFD CKM PTCH2 HSD3B7 GPT ARL6IP4 ENTREP3 GNB1L IZUMO4 PNPLA7 TENM1 KLHL25 NLGN2 HSPBP1 DBN1 DUSP23 RITA1 MON1A FBXL14 FAM50B RPS15 GPX1 ALDH3A2 DVL1 CC2D1A KLF15 NFIC CIAO3 SHARPIN UBXN6 ACTA1 GSTM4 METTL26 VKORC1 CDIP1 NPRL3 ZNF653 FTH1 PER1 GALK1 RIN1 ACSF3 SOX18 CYC1 CNTFR SCARF2 SLC39A3 FAM229A H1-10 SEPTIN5 RAB3A SPTBN4 TELO2 EPHX1 CAMK1 FBXO6 R3HCC1 MRPL28 MRPS34 TRPT1 P3H3 FDX2 GOLGA8A ENO2 ZNF524 MAP2K2 NME4 ZFP41 SPATA2L HLA-F ROM1
Column: FSB2-38-e70222-s001.docx-6-Placenta_depleted_transcripts_Gong_et_al_Cell_reports_2023

Genes (65): PLIN1 FAM50B MRPS26 CYS1 NABP2 DPM3 SPTBN4 MRPL34 ASPSCR1 MRPL12 FTSJ1 RIN1 CEL EEF2KMT CCDC107 ALDOC MRPL52 METRN MAMLD1 HCFC1R1 EMC9 ATP6V0C DDT NELFB HABP4 CYP2E1 RUSC2 MB GPT CCDC124 CTIF ALDH1L1 MYH7 LRRC37A2 BACC1 POMC RABAC1 BGLAP GSTM5 RPP21 STUB1 MT1X ANKRD13B MAPK8IP1 PORCN CCS UQCRHL MYPOP IL34 AHNAK2 CKB KRT5 THAP7 ENDOG SEPTIN5 NT5C SPRN NOC4L HSPB6 ENKD1 RNASEH2C NRGN PARD6A CKMT2 PPAN
Column: FSB2-38-e70222-s001.docx-6-Leading_edge_placental_depleted_transcript_enriched_in_FGR_vs_AGA_comparison

Paper: PMC11607630
